Paper: PMC9380497
Source: Rummagene, which extracts columns of genes from supplementary tables. Genes are given as human symbols even where the study used another organism, and not in the table's order.

Column: annrheumdis-2022-222335.nxml--Analytes
Caption: increased analytes relative to placebo plus SOC in patients with SLE at 12 weeks (**table 2**)  Analytes upregulated in patients with SLE and downregulated by treatment with baricitinib 4 mg relative to placebo plus SOC at week 12FCCCL19IL-6TNFRSF9CXCL10IL-12βTNF-αPD-L1
Genes (5): CCL19 CD274 CXCL10 IL6 TNFRSF9
